Paper: PMC6327278
Gene lists read by software from the paper's tables and supplementary files (Rummagene). Names were converted to human gene symbols, whatever the organism studied; row order is not kept.

Column: 5862571.f1.docx-0-Gene
Caption: Figure S1: cartogram of DE gene-enriched GO terms (p < 0.01). Table S1: the qPCR primer sequences of DE genes and DE lincRNAs. Table S2: the DE analysis of qPCR results. Table S3: summary of RNA-seq data from five hypothalamus samples  Click here for additional data file
Genes (5): ADRA1D, C5AR1, CCR5, NPY, YWHAZ

Column: 5862571.f1.docx-1-Name
Genes (6): ADRA1D, B3GLCT, C5AR1, CCR5, IFT57, NPY
